Paper: PMC11457550
Source: Rummagene, which extracts columns of genes from supplementary tables. Genes are given as human symbols even where the study used another organism, and not in the table's order.

Column: 10549_2024_7436_MOESM2_ESM.docx-0-Gene
Genes (20): ATM BARD1 BRCA1 BRCA2 BRIP1 CDH1 CDK12 CHEK1 CHEK2 FANCA FANCL HDAC2 PALB2 PPP2R2A PTEN RAD51B RAD51C RAD51D RAD54L TP53
